Gene lists read by software from the paper's tables and supplementary files (Rummagene). Names were converted to human gene symbols, whatever the organism studied; row order is not kept.

Genes (38): ITGB3BP TEX10 KIF18B COL1A2 SFRP4 PLPP2 SLC6A6 CDC7 REG3A KPNA2 MTHFD2 CDK1 LSM5 FCGR3B PTGS2 MMP9 LPL SPP1 CXCL1 KRT80 PCSK9 MYC LCN2 EIF2S2 CLDN2 FANCG CETN2 EMG1 AXIN2 NIT2 CHEK2 HOXB6 ASB9 NOB1 IL6 PNPT1 GPR143 DEFA5
Column: pone.0221772.s001.xlsx-Sheet1-Unnamed_2
Caption: normal tissues were further mapped to the PPI network; the details are shown in **S1 Table**  (XLSX)  Click here for additional data file

Paper: PMC6716647
